Source: Rummagene, which extracts columns of genes from supplementary tables. Genes are given as human symbols even where the study used another organism, and not in the table's order.

Genes (5): CD3D, NCAM1, CD14, MKI67, CD19
Column: 41375_2025_2712_MOESM1_ESM.docx-2-Marker

Genes (6): CD79A, CD3E, CD163, SDC1, TYMS, FCGR3A
Column: 41375_2025_2712_MOESM1_ESM.docx-2-Unnamed_2

Genes (5): CD3G, MS4A1, CD68, MZB1, GNLY
Column: 41375_2025_2712_MOESM1_ESM.docx-2-Unnamed_3

Genes (7): TIGIT, HAVCR2, VSIR, CTLA4, LAG3, BTLA, PDCD1
Column: 41375_2025_2712_MOESM1_ESM.docx-3-Gene

Genes (12): CD48, KIR3DL1, VEGFB, TNFSF15, VEGFA, ICOSLG, TNFRSF14, TGFB1, ADORA2A, CD70, SLAMF7, CD276
Column: 41375_2025_2712_MOESM1_ESM.docx-4-Gene

Genes (82): ITGB7, FCER2, TNFRSF4, FCN1, CCL5, FAM3C, RPS4X, CXCR3, ADRA2A, STAT1, LEF1, ADORA2A, CCL3, GNLY, NCAM1, ITGAM, RPL26, IL4R, KIR2DL1, ISG15, CXCR4, TNFSF13B, FRZB, TXNIP, RPS2, GZMB, VEGFB, LAG3, ADRB2, GZMA, AQP3, NAMPT, FGFBP2, VSIR, KIR2DL3, ENTPD1, C1QB, S100A12, CX3CR1, CD33, LTB, CD14, NRP1, TGFB1, CD27, TNFRSF13B, SPN, CD79A, CD38, HLA-DPB1, MYADM, C1QC, HLA-C, IFNG, CD69, CD44, EOMES, RPL36, KLRF1, TNFRSF18, CD86, CD74, S100A9, C1QA, AIM2, RPL17, PDCD1, FCGR3A, JCHAIN, LYZ, TCL1A, TIGIT, CXCL8, PTPRC, SDC1, PRF1, IFI27, MYC, AIF1, FCER1G, TNFSF10, CCL4
Column: 41375_2025_2712_MOESM1_ESM.docx-5-Abbreviation

Paper: PMC12463669
